Gene lists read by software from the paper's tables and supplementary files (Rummagene). Names were converted to human gene symbols, whatever the organism studied; row order is not kept.

Genes (10): ATM, BRCA1, BRCA2, ERCC2, FANCD2, KDM6A, PALB2, TP53, TSC1, UNC5C
Column: v1.xml-Table_3-Gene

Paper: PMC4268280
